Paper: PMC10656691
Source: Rummagene, which extracts columns of genes from supplementary tables. Genes are given as human symbols even where the study used another organism, and not in the table's order.

Column: Table_2.xls-sce_markers注释前-feature-p_val
Caption: higher in the pSS group than in the control group ( Figure 3F , **Supplementary Table 2**)  Click here for additional data file
Genes (1937): A1BG, ABCA1, ABHD14B, ABHD15, ABI3, ABLIM1, ACADM, ACADVL, ACAP1, ACP5, ACRBP, ACSL1, ACSL3, ACTB, ACTN4, ACTR3, ACYP2, ADA2, ADAM17, ADAM19, ADD1, ADD3, ADGRE2, ADGRE5, ADGRG1, ADGRG5, ADH5, ADI1, ADISSP, ADPGK, AEBP1, AFF3, AGPAT3, AGPAT5, AHCY, AHI1, AIF1, AK3, AKAP19, AKAP9, AKNA, AKR1B1, AKR7A2, ALCAM, ALDH2, ALDH3B1, ALDOA, ALG2, ALG5, ALOX5, ALOX5AP, AMPD2, ANAPC11, ANAPC15, ANAPC16, ANAPC5, ANKLE2, ANKRD10, ANKRD11, ANKRD12, ANTXR2, ANXA1, ANXA2, ANXA2R, ANXA4, ANXA5, ANXA6, AOAH, AP1S2, AP3S1, APEX1, APH1A, APLP2, APMAP, APOBEC3A, APOL6, APP, APPL1, APRT, AQP9, AREG, ARF1, ARF3, ARF4, ARGLU1, ARHGAP15, ARHGAP17, ARHGAP18, ARHGAP9, ARHGDIB, ARHGEF3, ARHGEF7, ARID1B, ARID2, ARID3A, ARID5A, ARID5B, ARL4C, ARL5B, ARL6IP1, ARL6IP4, ARL6IP5, ARL6IP6, ARL8B, ARMC10, ARMH1, ARPC2, ARPC3, ARPC5, ARPC5L, ARPP19, ARRB2, ARRDC1, ARRDC2, ASAH1, ASGR1, ASIP, ASPH, ASXL1, ATAD2B, ATF3, ATF5, ATF7IP2, ATG101, ATG16L2, ATG3, ATG5, ATM, ATOSA, ATP13A2, ATP1A1, ATP1B3, ATP2A3, ATP2B1, ATP2B4, ATP5F1A, ATP5F1E, ATP5MC1, ATP5MC2, ATP6V0C, ATP8A1, ATXN10, B4GALT1, BACH1, BAG1, BASP1, BAZ2B, BBX, BCAS2, BCL11A, BCL11B, BCL2, BCL2A1, BCL3, BCL7A, BCLAF1, BEX3, BEX4, BHLHE40, BID, BIN1, BIN2, BIRC3, BIRC6, BLNK, BLOC1S4, BLVRA, BLVRB, BRD2, BRI3, BRMS1, BST2, BTAF1, BTF3, BTG1, BTG2, BTK, BTN3A2, BUD23, C11orf21, C11orf58, C12orf57, C12orf75, C19orf38, C1QA, C1QBP, C1orf162, C3AR1, C5AR1, C9orf72, CA2, CA5B, CALHM2, CALHM6, CALM1, CALM2, CALM3, CALML4, CALR, CAMK1, CAMK4, CAMTA1, CAND1, CANX, CAP1, CAPG, CAPN15, CAPN2, CAPNS1, CAPRIN1, CAPZA2, CAPZB, CARD11, CARD16, CARHSP1, CARS2, CASP1, CASP5, CAST, CAT, CAVIN2, CBFA2T3, CBLB, CBX3, CBX4, CBX6, CCAR1, CCDC107, CCDC186, CCDC50, CCDC57, CCDC69, CCDC88A, CCDC91, CCL3, CCL3L3, CCL4, CCL4L2, CCL5, CCNB1IP1, CCND3, CCNH, CCNI, CCNL1, CCNT1, CCPG1, CCS, CCT2, CCT5, CCT7, CCT8, CD14, CD164, CD2, CD247, CD2AP, CD300A, CD300C, CD300E, CD300LF, CD320, CD33, CD36, CD37, CD3D, CD3E, CD3G, CD4, CD47, CD48, CD52, CD55, CD6, CD63, CD68, CD69, CD7, CD74, CD79B, CD83, CD86, CD8A, CD8B, CD9, CD96, CD99, CDA, CDC16, CDC25B, CDC37, CDC42, CDC42EP3, CDC42SE2, CDCA7L, CDH23, CDK17, CDK2AP2, CDKN1A, CDKN1C, CDYL, CEBPB, CEBPD, CEBPZOS, CEMIP2, CERS6, CFAP119, CFAP410, CFD, CFL1, CFLAR, CFP, CHAF1A, CHAMP1, CHCHD2, CHD1, CHD1L, CHD2, CHD3, CHD9, CHST12, CHST2, CHST7, CIAO2A, CIAO2B, CIB2, CIITA, CIMAP1B, CIRBP, CKB, CLASP2, CLASRP, CLCN5, CLEC12A, CLEC2B, CLEC2D, CLEC4C, CLEC4F, CLEC7A, CLIC1, CLIC3, CLK1, CLN8, CLPP, CLU, CMC1, CMPK1, CMTM3, CMTM5, CMTM6, CNIH4, CNP, CNPY3, COBLL1, COG3, COMMD3, COMMD6, COMT, COPB1, COPE, COQ4, CORO1A, CORO1B, CORO1C, COTL1, COX4I1, COX6B1, COX7A2L, CPNE3, CPPED1, CPSF6, CPT1A, CPVL, CREB3L2, CRELD2, CREM, CRTAP, CRYL1, CSDE1, CSF1R, CSF2RA, CSF2RB, CSF3R, CSK, CSNK1E, CST3, CST7, CSTA, CSTB, CTBS, CTNNB1, CTSA, CTSB, CTSC, CTSD, CTSH, CTSL, CTSS, CTSW, CUTA, CUX1, CUX2, CX3CR1, CXCL16, CXCL2, CXCL8, CXCR3, CXCR4, CXXC5, CYB561A3, CYBA, CYFIP2, CYP46A1, CYRIA, CYSTM1, CYTH4, CYTIP, CYYR1, DAAM1, DAB2, DAD1, DARS1, DBI, DBNL, DCK, DCP2, DCPS, DCTN4, DDAH2, DDB1, DDIT3, DDIT4, DDOST, DDT, DDX17, DDX21, DDX24, DDX6, DDX60L, DEF6, DENND10, DENND2D, DENND3, DENND4B, DENND6B, DERL3, DGKZ, DHRS7, DHTKD1, DIP2A, DMXL1, DMXL2, DNAJA1, DNAJB11, DNAJB9, DNAJC1, DNAJC3, DNAJC4, DNAJC7, DNAJC9, DNASE1L3, DNM2, DOCK8, DOK2, DPEP2, DPP7, DR1, DRAM1, DRAP1, DSN1, DSTN, DTNBP1, DTX2, DTX3L, DUSP1, DUSP11, DUSP2, DUSP21, DUSP5, DUSP6, DUT, DYNC1LI1, DYNLL1, DYRK4, EBPL, ECHDC1, EDEM1, EDF1, EEF1A1, EEF1B2, EEF1G, EEF2, EFHC1, EGLN3, EGR1, EHBP1L1, EID1, EIF1AX, EIF2AK4, EIF2S2, EIF3F, EIF3L, EIF3M, EIF4A3, EIF4B, EIF4EBP3, EIF4G3, EIF5, EIF5B, ELL, ELMO1, ELOB, ELOVL1, EMB, EMC7, EMILIN2, EML4, EMP3, ENTPD4, EP400, EPB41, EPB41L3, EPC1, EPHA2, EPHB1, EPS8, EPSTI1, ERCC1, ERG28, ERGIC2, ERGIC3, ERH, ERICH1, ERN1, ERO1B, ERP29, ERVK3-1, ESAM, ESD, ETS1, ETS2, ETV6, EVI2B, EVL, F13A1, FAABTP, FABP5, FAM107B, FAM110A, FAM204A, FAM32A, FAU, FBL, FBP1, FBXW11, FBXW5, FCER1A, FCER1G, FCGR2A, FCGR2B, FCGR3A, FCGR3B, FCHSD2, FCMR, FCN1, FEM1C, FERMT3, FEZ2, FFAR2, FGFBP2, FGL2, FGR, FHIP1A, FIP1L1, FKBP1A, FKBP2, FKBP3, FKBP8, FLI1, FLNA, FLNB, FLOT1, FLOT2, FLT3, FLT3LG, FMNL1, FMNL3, FNBP4, FOS, FOSB, FOSL2, FOXN3, FOXP1, FPGS, FPR1, FRG1, FTH1, FTL, FUCA2, FUS, FUT7, FUZ, FXYD5, FYN, FYRD1, FYTTD1, FZR1, G0S2, G3BP2, G6PC3, GAA, GABARAP, GABARAPL1, GABARAPL2, GABBR1, GADD45A, GADD45B, GALNT2, GANAB, GAPT, GAS6, GBP1, GBP2, GBP4, GCC2, GCH1, GCHFR, GDI2, GGA2, GGNBP2, GIMAP1, GIMAP2, GIMAP4, GIMAP7, GINM1, GK, GLCE, GLO1, GLRX5, GLT1D1, GLUD1, GLUL, GM2A, GMCL1, GMFG, GMPPB, GNA15, GNAS, GNB2, GNG11, GNG2, GNG7, GNL3, GNLY, GNS, GOLGA4, GORASP2, GP9, GPAA1, GPBAR1, GPCPD1, GPI, GPM6B, GPR137B, GPR183, GPR35, GPR65, GPX1, GPX7, GRAMD1A, GRAP2, GRINA, GRK2, GRN, GRSF1, GSN, GSTO1, GTF2A2, GTF2E2, GTF2I, GTF2IRD2B, GTF3A, GTPBP6, GYPC, GZMA, GZMB, GZMH, GZMM, H1-10, H2AC6, H2AX, H2AZ1, H2AZ2, H2BC11, H2BC12, H3C10, H4C3, HADH, HCK, HCLS1, HCST, HDAC2, HDAC9, HERC2, HERPUD1, HERPUD2, HES4, HEXA, HEXB, HIF1A, HIGD1A, HINT1, HINT2, HIP1, HIVEP1, HK3, HLA-A, HLA-B, HLA-C, HLA-DMA, HLA-DMB, HLA-DOA, HLA-DPB1, HLA-DQA1, HLA-DQA2, HLA-DQB1, HLA-DRA, HLA-DRB1, HLA-DRB5, HLA-E, HLA-F, HMGA1, HMGB1, HMGB2, HMGN1, HMGN2, HMGN3, HMOX1, HNRNPA0, HNRNPA1, HNRNPA3, HNRNPH1, HNRNPH3, HNRNPL, HNRNPM, HNRNPU, HNRNPUL1, HOPX, HSBP1, HSD17B12, HSD17B4, HSP90AA1, HSP90AB1, HSP90B1, HSPA1B, HSPA5, HSPD1, HYOU1, ICAM1, ICAM2, ICAM3, ICAM4, ID2, IDH3A, IDS, IER2, IER3, IER5, IFI16, IFI30, IFI44L, IFI6, IFITM1, IFITM2, IFITM3, IFNAR2, IFNGR2, IFRD1, IFT25, IGF2R, IGFLR1, IGSF6, IL16, IL1B, IL1RN, IL2RB, IL2RG, IL32, IL3RA, IL6ST, IL7R, ILF2, ILF3, IMP3, IMPDH1, INPP4A, INSIG1, INTS10, INTS6, IQGAP2, IRAK3, IRF1, IRF2, IRF2BP2, IRF2BPL, IRF4, IRF7, IRF8, ISCU, ISG15, ISG20, ITCH, ITGA4, ITGAE, ITGAL, ITGAX, ITGB2, ITGB7, ITK, ITM2A, ITM2B, ITM2C, ITPR1, ITPR2, ITPRID2, IVNS1ABP, JAK1, JAML, JCHAIN, JPT1, JTB, JUN, JUNB, JUND, KCTD20, KCTD5, KDM5A, KDM6B, KIF5B, KLF10, KLF12, KLF2, KLF3, KLF4, KLF6, KLRB1, KLRD1, KLRG1, KMT2C, KMT2E, KPNA2, KRI1, KRT10, KRTCAP2, KTN1, LAGE3, LAIR1, LAMP5, LAP3, LARS1, LAT, LAT2, LBH, LCK, LCP2, LDHB, LEF1, LENG8, LEPROTL1, LFNG, LGALS1, LGALS2, LGALS3, LGALS9, LGMN, LHFPL2, LILRA1, LILRA2, LILRA4, LILRA5, LILRB1, LILRB2, LILRB3, LILRB4, LIMD2, LIME1, LIMS1, LITAF, LMAN1, LMO2, LPCAT2, LPXN, LRP1, LRRC25, LRRC26, LRRK1, LSM2, LSM5, LSM6, LST1, LTA4H, LTB, LTK, LTV1, LUC7L3, LY6E, LY86, LY9, LYAR, LYL1, LYN, LYPD2, LYST, LYZ, MAD2L2, MAFB, MAGED1, MALT1, MAN1A1, MAN1A2, MAN2B1, MANF, MAP1A, MAP2K6, MAP3K2, MAP3K7CL, MAP3K8, MAP4K1, MAP4K4, MAPKAPK2, MAPKAPK3, MAPRE2, MARCKS, MAT2A, MATK, MAX, MBNL1, MBP, MCOLN2, MDFIC, MDH1, MDM4, MDN1, MED10, MED30, MEF2C, MEF2D, MESD, METRNL, MFF, MFSD12, MGAT1, MGAT4A, MGST2, MIA3, MIB2, MICAL1, MID1IP1, MIDEAS, MIF, MIF4GD, MIIP, MILR1, MKKS, MKRN1, MLEC, MLF2, MLH3, MLLT6, MLXIP, MMD, MMP23B, MNAT1, MNDA, MOB1B, MORF4L2, MPC1, MPEG1, MPG, MPHOSPH8, MPIG6B, MPP1, MRFAP1L1, MRPL10, MRPL34, MRPL36, MRPL51, MRPS15, MRPS6, MS4A4A, MS4A6A, MS4A7, MSL2, MSN, MT-CO2, MT-ND1, MT-ND2, MT-ND3, MT-ND4, MT-ND5, MT2A, MTDH, MTFP1, MTHFS, MTPN, MTSS1, MX1, MX2, MXD1, MXD3, MYBL1, MYBL2, MYCBP, MYCL, MYD88, MYDGF, MYL12A, MYL6, MYL6B, MYL9, MYLIP, MYO1E, MYO1G, MYO9B, MZB1, MZT2A, MZT2B, N4BP2, N4BP2L1, NAA25, NAAA, NAMPT, NAP1L1, NAP1L4, NAPA, NASP, NBDY, NCF1, NCF2, NCLN, NCOA4, NDRG1, NDUFA3, NDUFAF8, NDUFB11, NDUFB4, NDUFB9, NDUFC2, NDUFV1, NDUFV2, NECAP1, NECAP2, NENF, NEURL1, NFATC2, NFATC2IP, NFE2L2, NFKB1, NFKB2, NFKBIA, NFKBID, NFKBIZ, NFX1, NGLY1, NHERF1, NHP2, NIBAN3, NIN, NINJ1, NIPA2, NKG7, NLRP3, NME2, NME4, NMI, NMT1, NOP56, NOP58, NOPCHAP1, NOSIP, NOTCH4, NPC1, NPC2, NPM1, NR3C1, NR4A1, NR4A2, NR4A3, NRDC, NREP, NRGN, NRP1, NSA2, NSMCE3, NUCB2, NUCKS1, NUCLEOLIN, NUDCD2, NUDT1, NUDT16, NUDT17, NUDT22, NUDT5, NUMA1, NUP210, NUP62, NUS1, OAS1, OAZ1, OCIAD2, ODC1, OFD1, OGA, OGT, OPN3, OPTN, OS9, OSBPL9, OST4, OSTC, OSTF1, OTUD1, OTULINL, OXSR1, P2RY14, P2RY6, P2RY8, P3H2, P4HB, PABPN1, PACSIN1, PAIP1, PAPSS1, PAPSS2, PARK7, PARP10, PARP14, PARP15, PARP8, PARVB, PAXX, PBRM1, PCBP2, PCED1B, PCGF5, PCM1, PCNX1, PCSK7, PDCD4, PDE3B, PDE4B, PDE4D, PDIA3, PDIA4, PDIA6, PDK4, PDLIM1, PDLIM2, PDLIM5, PDP1, PDS5A, PEBP1, PECAM1, PELI1, PER1, PF4, PF4V1, PFKFB2, PFKFB3, PFN1, PGAM1, PGD, PGK1, PGRMC1, PHACTR1, PHB1, PHC3, PHEX, PHF14, PHF19, PHYKPL, PI4KA, PIK3CD, PIK3IP1, PIK3R1, PIK3R5, PILRA, PIM2, PIM3, PIP5K1A, PITPNC1, PKN1, PLAAT3, PLAAT4, PLAC8, PLAUR, PLBD1, PLD4, PLEC, PLEK, PLIN2, PLP2, PLSCR1, PLXNB2, PMEPA1, PNISR, PNN, PNPLA2, PNPLA6, POGZ, POLB, POLD2, POLD4, POLR1F, POLR2A, POLR2J, POLR2J3, POLR2L, POLR3GL, POU2F2, PPBP, PPDPF, PPHLN1, PPIA, PPIB, PPIF, PPM1F, PPM1G, PPM1J, PPM1K, PPM1N, PPP1CC, PPP1R14A, PPP1R14B, PPP1R15A, PPP1R16B, PPP1R2, PPP2R5C, PPP3CC, PPP6R1, PPT1, PRAM1, PRDM1, PRDX2, PRDX6, PRELID1, PRF1, PRKAR2A, PRKAR2B, PRKCB, PRKCH, PRKRA, PRMT1, PRMT2, PRMT7, PRMT9, PROC, PRPF38B, PRR13, PRRC2B, PRRC2C, PRXL2A, PSAP, PSENEN, PSMA1, PSMB10, PSMB8, PSMB9, PSMD7, PSME2, PTBP3, PTCRA, PTGDS, PTGES3, PTGS1, PTGS2, PTMS, PTOV1, PTP4A2, PTPMT1, PTPN4, PTPN6, PTPRC, PTPRCAP, PTPRE, PTPRS, PTRHD1, PWP1, PXN, PYCARD, PYHIN1, QDPR, R3HDM1, RAB10, RAB11FIP1, RAB20, RAB24, RAB27A, RAB31, RAB32, RAB8A, RABAC1, RABGAP1L, RAC1, RACK1, RALB, RALGAPA1, RAN, RANBP1, RANBP2, RAP1B, RAP1GDS1, RAP2C, RARA, RASA2, RASA3, RASAL3, RASD1, RASGEF1B, RB1, RBBP4, RBBP6, RBIS, RBKS, RBL2, RBM25, RBM38, RBM39, RBM6, RCN2, RCSD1, REL, RELB, RELL1, REPIN1, RERE, RESF1, RGS1, RGS10, RGS11, RGS18, RGS19, RGS2, RGS7, RHEX, RHOA, RHOB, RHOC, RHOG, RHOH, RILPL2, RIN3, RIPK2, RMC1, RMDN3, RNASE6, RNASEH2B, RNF11, RNF115, RNF125, RNF13, RNF138, RNF149, RNF187, RNF213, RNF5, RNH1, RNMT, RNPEP, RO60, RORA, RPA2, RPAIN, RPL10, RPL10A, RPL11, RPL13, RPL13A, RPL14, RPL15, RPL17, RPL18, RPL18A, RPL19, RPL21, RPL22, RPL22L1, RPL23, RPL23A, RPL24, RPL27, RPL27A, RPL28, RPL29, RPL3, RPL30, RPL31, RPL32, RPL34, RPL35, RPL35A, RPL36, RPL36AL, RPL37, RPL37A, RPL39, RPL4, RPL41, RPL5, RPL6, RPL7, RPL7A, RPL8, RPL9, RPLP0, RPLP1, RPLP2, RPN1, RPN2, RPS10, RPS11, RPS12, RPS13, RPS14, RPS15, RPS15A, RPS16, RPS17, RPS18, RPS19, RPS2, RPS20, RPS21, RPS23, RPS25, RPS27, RPS27A, RPS27L, RPS28, RPS29, RPS3, RPS3A, RPS4X, RPS5, RPS6, RPS6KA3, RPS6KA4, RPS7, RPS8, RPSA, RRBP1, RRP12, RRP1B, RSRP1, RUBCN, RUBCNL, RUNX2, RUNX3, RXRA, RYBP, S100A10, S100A11, S100A4, S100A6, S100A8, S100A9, S100Z, S1PR1, S1PR4, S1PR5, SAMD3, SAMHD1, SAMSN1, SAP30BP, SARAF, SAT1, SAT2, SBDS, SCAF11, SCAMP2, SCAMP4, SCAMP5, SCARB1, SCARB2, SCIMP, SCML4, SCN9A, SCO2, SCT, SDCBP, SDHAF3, SDR39U1, SEC11A, SEC11C, SEC13, SEC14L1, SEC31A, SEC61A1, SEC61B, SEC61G, SEC62, SEC63, SECISBP2, SECTM1, SEL1L3, SELENOH, SELENOS, SELL, SELPLG, SEMA4A, SEMA4D, SEMA7A, SENP6, SERBP1, SERF2, SERINC3, SERPINA1, SERPINB1, SERPINB9, SERPINF1, SERPINF2, SERPING1, SERTAD1, SERTAD2, SET, SETD5, SF1, SF3A2, SF3B5, SFPQ, SFT2D1, SFT2D2, SGK1, SGSM3, SH2B3, SH2D1B, SH2D2A, SH3BGRL, SH3BGRL3, SH3BP1, SH3BP2, SH3BP5, SHD, SHISA5, SHKBP1, SHTN1, SIDT1, SIGIRR, SIGLEC10, SINHCAF, SIT1, SIVA1, SKAP1, SKIC3, SLA2, SLAMF7, SLC11A1, SLC15A3, SLC15A4, SLC1A5, SLC20A1, SLC24A4, SLC25A6, SLC2A1, SLC2A3, SLC2A6, SLC30A5, SLC31A2, SLC35E2B, SLC35F3, SLC35H1, SLC38A1, SLC38A11, SLC38A2, SLC39A6, SLC3A2, SLC43A2, SLC66A3, SLC71A2, SLC7A5, SLC7A6, SLC7A7, SLC8A1, SLC9A7, SLMAP, SLX9, SMAP2, SMARCB1, SMARCE1, SMC6, SMCHD1, SMIM10L1, SMIM14, SMIM19, SMIM3, SMIM5, SMPD3, SMPDL3A, SNAP23, SNAPC3, SNCA, SND1, SNRK, SNRNP200, SNRNP25, SNRNP27, SNRNP70, SNRPA, SNRPD2, SNRPF, SNRPN, SNX10, SNX18, SNX2, SNX29, SNX3, SNX9, SOCS1, SOCS3, SOD1, SOD2, SON, SORL1, SOX4, SPARC, SPATA13, SPCS1, SPCS2, SPCS3, SPI1, SPIB, SPINT2, SPN, SPNS3, SPOCK2, SPON2, SPSB3, SPTAN1, SQSTM1, SRA1, SREK1, SREK1IP1, SRGN, SRP14, SRP72, SRPRA, SRSF1, SRSF10, SRSF11, SRSF2, SRSF3, SRSF6, SRSF7, SRSF8, SSH2, SSR1, SSR3, SSR4, ST14, ST3GAL1, ST3GAL2, ST3GAL4, ST6GALNAC4, STARD7, STAT4, STING1, STK17A, STK17B, STK4, STMN1, STOML2, STRAP, STRBP, STT3A, STT3B, STX10, STX11, STX7, STXBP2, SUB1, SULF2, SULT1A1, SUMO3, SUN2, SUPT5H, SURF1, SUSD1, SVIP, SWAP70, SYK, SYNE1, SYNE2, SYNGR2, SYTL1, SYTL3, TACC1, TADA3, TAF7, TAGAP, TAGLN2, TAMALIN, TAP1, TAPBP, TASP1, TAX1BP3, TBC1D10C, TBC1D14, TBC1D4, TBC1D9B, TBCC, TBL1XR1, TBX21, TBXAS1, TC2N, TCEA1, TCF4, TCF7, TCF7L2, TCIRG1, TCL1A, TDG, TECR, TENT5A, TES, TESC, TEX2, TFPT, TFRC, TGFBI, TGFBR2, TGIF1, THUMPD2, TIA1, TIMM13, TIMP1, TKT, TLE5, TLK1, TLN1, TLR2, TLR7, TM9SF2, TM9SF3, TMA7, TMBIM4, TMCO1, TMED10, TMED2, TMED3, TMED4, TMED9, TMEM109, TMEM141, TMEM14B, TMEM14C, TMEM170A, TMEM176A, TMEM176B, TMEM208, TMEM242, TMEM243, TMEM248, TMEM258, TMEM38B, TMEM59, TMEM63A, TMEM8B, TMIGD2, TMOD3, TMSB10, TMSB4X, TMT1A, TMX1, TMX3, TNF, TNFAIP2, TNFAIP3, TNFAIP8, TNFRSF1B, TNFRSF21, TNFSF10, TNFSF13B, TNPO1, TNRC6B, TOMM20, TOMM5, TOMM7, TOX2, TP53I13, TPI1, TPM2, TPM3, TPM4, TPT1, TRA2A, TRA2B, TRABD, TRAF3IP3, TRAF4, TRAM1, TRAPPC5, TREML1, TRIM22, TRIM44, TRMT112, TSC22D1, TSC22D3, TSEN54, TSPAN13, TSPAN14, TSPAN3, TSPAN32, TSPO, TSPYL2, TSTD1, TTC17, TTC24, TTC3, TTC39C, TTC7A, TTYH3, TUBA1A, TUBA4A, TUBB, TUBB1, TUBB6, TUSC2, TUT4, TXK, TXN, TXNIP, TYMP, TYROBP, TYW3, U2AF1, U2AF1L4, UBB, UBE2B, UBE2D2, UBE2E2, UBE2G2, UBE2J1, UBE2R2, UBE2S, UBE2V1, UBL5, UBL7, UBTF, UBXN1, UBXN11, UBXN4, UCK2, UCP2, UFC1, UGCG, ULK1, UNC119, UNC93B1, UPF3A, UPP1, URI1, UROD, USF2, USP11, USP22, USP24, USP36, USP48, USP7, UTRN, UVRAG, UXT, VAMP2, VAMP8, VASP, VCAN, VCL, VCP, VDAC3, VEGFB, VIPR2, VMO1, VMP1, VPS29, VPS35, VPS36, VPS37B, VPS51, VSIR, WARS1, WAS, WASF2, WASHC2C, WDFY2, WDFY4, WDR11, WDR6, WIPF1, WSB1, XBP1, XPA, YBX1, YIF1B, YLPM1, YPEL3, YPEL5, YTHDF2, YWHAG, YWHAH, YWHAQ, ZAP70, ZBTB18, ZBTB7A, ZC3H11A, ZDHHC17, ZDHHC4, ZEB2, ZFAND5, ZFAT, ZFP36, ZFP36L1, ZFP36L2, ZFYVE26, ZMYM2, ZNF207, ZNF22, ZNF267, ZNF292, ZNF326, ZNF331, ZNF385A, ZNF428, ZNF589, ZNF703, ZNF791, ZNF800, ZRANB2, ZYX

Column: Table_2.xls-sce_markers注释前-feature-Unnamed_7
Caption: higher in the pSS group than in the control group ( Figure 3F , **Supplementary Table 2**)  Click here for additional data file
Genes (1932): A1BG, ABCA1, ABHD14B, ABHD15, ABI3, ABLIM1, ACADM, ACADVL, ACAP1, ACP5, ACRBP, ACSL1, ACSL3, ACTB, ACTN4, ACTR3, ACYP2, ADA2, ADAM17, ADAM19, ADD1, ADD3, ADGRE2, ADGRE5, ADGRG1, ADGRG5, ADH5, ADI1, ADISSP, ADPGK, AEBP1, AFF3, AGPAT3, AGPAT5, AHCY, AHI1, AIF1, AK3, AKAP19, AKAP9, AKNA, AKR1B1, AKR7A2, ALCAM, ALDH2, ALDH3B1, ALDOA, ALG2, ALG5, ALOX5, ALOX5AP, AMPD2, ANAPC11, ANAPC15, ANAPC16, ANAPC5, ANKLE2, ANKRD10, ANKRD11, ANKRD12, ANTXR2, ANXA1, ANXA2, ANXA2R, ANXA4, ANXA5, ANXA6, AOAH, AP1S2, AP3S1, APEX1, APH1A, APLP2, APMAP, APOBEC3A, APOL6, APP, APPL1, APRT, AQP9, AREG, ARF1, ARF3, ARF4, ARGLU1, ARHGAP15, ARHGAP17, ARHGAP18, ARHGAP9, ARHGDIB, ARHGEF3, ARHGEF7, ARID1B, ARID2, ARID3A, ARID5A, ARID5B, ARL4C, ARL5B, ARL6IP1, ARL6IP4, ARL6IP5, ARL6IP6, ARL8B, ARMC10, ARMH1, ARPC2, ARPC3, ARPC5, ARPC5L, ARPP19, ARRB2, ARRDC1, ARRDC2, ASAH1, ASGR1, ASIP, ASPH, ASXL1, ATAD2B, ATF3, ATF5, ATF7IP2, ATG101, ATG16L2, ATG3, ATG5, ATM, ATOSA, ATP13A2, ATP1A1, ATP1B3, ATP2A3, ATP2B1, ATP2B4, ATP5F1A, ATP5F1E, ATP5MC1, ATP5MC2, ATP6V0C, ATP8A1, ATXN10, B4GALT1, BACH1, BAG1, BASP1, BAZ2B, BBX, BCAS2, BCL11A, BCL11B, BCL2, BCL2A1, BCL3, BCL7A, BCLAF1, BEX3, BEX4, BHLHE40, BID, BIN1, BIN2, BIRC3, BIRC6, BLNK, BLOC1S4, BLVRA, BLVRB, BRD2, BRI3, BRMS1, BST2, BTAF1, BTF3, BTG1, BTG2, BTK, BTN3A2, BUD23, C11orf21, C11orf58, C12orf57, C12orf75, C19orf38, C1QA, C1QBP, C1orf162, C3AR1, C5AR1, C9orf72, CA2, CA5B, CALHM2, CALHM6, CALM1, CALM2, CALM3, CALML4, CALR, CAMK1, CAMK4, CAMTA1, CAND1, CANX, CAP1, CAPG, CAPN15, CAPN2, CAPNS1, CAPRIN1, CAPZA2, CAPZB, CARD11, CARD16, CARHSP1, CARS2, CASP1, CASP5, CAST, CAT, CAVIN2, CBFA2T3, CBLB, CBX3, CBX4, CBX6, CCAR1, CCDC107, CCDC186, CCDC50, CCDC57, CCDC69, CCDC88A, CCDC91, CCL3, CCL3L3, CCL4, CCL4L2, CCL5, CCNB1IP1, CCND3, CCNH, CCNI, CCNL1, CCNT1, CCPG1, CCS, CCT2, CCT5, CCT7, CCT8, CD14, CD164, CD2, CD247, CD2AP, CD300A, CD300C, CD300E, CD300LF, CD320, CD33, CD36, CD37, CD3D, CD3E, CD3G, CD4, CD47, CD48, CD52, CD55, CD6, CD63, CD68, CD69, CD7, CD74, CD79B, CD83, CD86, CD8A, CD8B, CD9, CD96, CD99, CDA, CDC16, CDC25B, CDC37, CDC42, CDC42EP3, CDC42SE2, CDCA7L, CDH23, CDK17, CDK2AP2, CDKN1A, CDKN1C, CDYL, CEBPB, CEBPD, CEBPZOS, CEMIP2, CERS6, CFAP119, CFAP410, CFD, CFL1, CFLAR, CFP, CHAF1A, CHAMP1, CHCHD2, CHD1, CHD1L, CHD2, CHD3, CHD9, CHST12, CHST2, CHST7, CIAO2A, CIAO2B, CIB2, CIITA, CIMAP1B, CIRBP, CKB, CLASP2, CLASRP, CLCN5, CLEC12A, CLEC2B, CLEC2D, CLEC4C, CLEC4F, CLEC7A, CLIC1, CLIC3, CLK1, CLN8, CLPP, CLU, CMC1, CMPK1, CMTM3, CMTM5, CMTM6, CNIH4, CNP, CNPY3, COBLL1, COG3, COMMD3, COMMD6, COMT, COPB1, COPE, COQ4, CORO1A, CORO1B, CORO1C, COTL1, COX4I1, COX6B1, COX7A2L, CPNE3, CPPED1, CPSF6, CPT1A, CPVL, CREB3L2, CRELD2, CREM, CRTAP, CRYL1, CSDE1, CSF1R, CSF2RA, CSF2RB, CSF3R, CSK, CSNK1E, CST3, CST7, CSTA, CSTB, CTBS, CTNNB1, CTSA, CTSB, CTSC, CTSD, CTSH, CTSL, CTSS, CTSW, CUTA, CUX1, CUX2, CX3CR1, CXCL16, CXCL2, CXCL8, CXCR3, CXCR4, CXXC5, CYB561A3, CYBA, CYFIP2, CYP46A1, CYRIA, CYSTM1, CYTH4, CYTIP, CYYR1, DAAM1, DAB2, DAD1, DARS1, DBI, DBNL, DCK, DCP2, DCPS, DCTN4, DDAH2, DDB1, DDIT3, DDIT4, DDOST, DDT, DDX17, DDX21, DDX24, DDX6, DDX60L, DEF6, DENND10, DENND2D, DENND3, DENND4B, DENND6B, DERL3, DGKZ, DHRS7, DHTKD1, DIP2A, DMXL1, DMXL2, DNAJA1, DNAJB11, DNAJB9, DNAJC1, DNAJC3, DNAJC4, DNAJC7, DNAJC9, DNASE1L3, DNM2, DOCK8, DOK2, DPEP2, DPP7, DR1, DRAM1, DRAP1, DSN1, DSTN, DTNBP1, DTX2, DTX3L, DUSP1, DUSP2, DUSP5, DUSP6, DUT, DYNC1LI1, DYNLL1, DYRK4, EBPL, ECHDC1, EDEM1, EDF1, EEF1A1, EEF1B2, EEF1G, EEF2, EFHC1, EGLN3, EGR1, EHBP1L1, EID1, EIF1AX, EIF2AK4, EIF2S2, EIF3F, EIF3L, EIF3M, EIF4A3, EIF4B, EIF4EBP3, EIF4G3, EIF5, EIF5B, ELL, ELMO1, ELOB, ELOVL1, EMB, EMC7, EMILIN2, EML4, EMP3, ENTPD4, EP400, EPB41, EPB41L3, EPC1, EPHA2, EPHB1, EPS8, EPSTI1, ERCC1, ERG28, ERGIC2, ERGIC3, ERH, ERICH1, ERN1, ERO1B, ERP29, ERVK3-1, ESAM, ESD, ETS1, ETS2, ETV6, EVI2B, EVL, F13A1, FAABTP, FABP5, FAM107B, FAM110A, FAM204A, FAM32A, FAU, FBL, FBP1, FBXW11, FBXW5, FCER1A, FCER1G, FCGR2A, FCGR2B, FCGR3A, FCGR3B, FCHSD2, FCMR, FCN1, FEM1C, FERMT3, FEZ2, FFAR2, FGFBP2, FGL2, FGR, FHIP1A, FIP1L1, FKBP1A, FKBP2, FKBP3, FKBP8, FLI1, FLNA, FLNB, FLOT1, FLOT2, FLT3, FLT3LG, FMNL1, FMNL3, FNBP4, FOS, FOSB, FOSL2, FOXN3, FOXP1, FPGS, FPR1, FRG1, FTH1, FTL, FUCA2, FUS, FUT7, FUZ, FXYD5, FYN, FYRD1, FYTTD1, FZR1, G0S2, G3BP2, G6PC3, GAA, GABARAP, GABARAPL1, GABARAPL2, GABBR1, GADD45A, GADD45B, GALNT2, GANAB, GAPT, GAS6, GBP1, GBP2, GBP4, GCC2, GCH1, GCHFR, GDI2, GGA2, GGNBP2, GIMAP1, GIMAP2, GIMAP4, GIMAP7, GINM1, GK, GLCE, GLO1, GLRX5, GLT1D1, GLUD1, GLUL, GM2A, GMCL1, GMFG, GMPPB, GNA15, GNAS, GNB2, GNG11, GNG2, GNG7, GNL3, GNLY, GNS, GOLGA4, GORASP2, GP9, GPAA1, GPBAR1, GPCPD1, GPI, GPM6B, GPR137B, GPR183, GPR35, GPR65, GPX1, GPX7, GRAMD1A, GRAP2, GRINA, GRK2, GRN, GRSF1, GSN, GSTO1, GTF2A2, GTF2E2, GTF2I, GTF2IRD2B, GTF3A, GTPBP6, GYPC, GZMA, GZMB, GZMH, GZMM, H1-10, H2AC6, H2AX, H2AZ1, H2AZ2, H2BC11, H2BC12, H3C10, H4C3, HADH, HCK, HCLS1, HCST, HDAC2, HDAC9, HERC2, HERPUD1, HERPUD2, HES4, HEXA, HEXB, HIF1A, HIGD1A, HINT1, HINT2, HIP1, HIVEP1, HK3, HLA-A, HLA-B, HLA-C, HLA-DMA, HLA-DMB, HLA-DOA, HLA-DPB1, HLA-DQA1, HLA-DQA2, HLA-DQB1, HLA-DRA, HLA-DRB1, HLA-DRB5, HLA-E, HLA-F, HMGA1, HMGB1, HMGB2, HMGN1, HMGN2, HMGN3, HMOX1, HNRNPA0, HNRNPA1, HNRNPA3, HNRNPH1, HNRNPH3, HNRNPL, HNRNPM, HNRNPU, HNRNPUL1, HOPX, HSBP1, HSD17B12, HSD17B4, HSP90AA1, HSP90AB1, HSP90B1, HSPA1B, HSPA5, HSPD1, HYOU1, ICAM1, ICAM2, ICAM3, ICAM4, ID2, IDH3A, IDS, IER2, IER3, IER5, IFI16, IFI30, IFI44L, IFI6, IFITM1, IFITM2, IFITM3, IFNAR2, IFNGR2, IFRD1, IFT25, IGF2R, IGFLR1, IGSF6, IL16, IL1B, IL1RN, IL2RB, IL2RG, IL32, IL3RA, IL6ST, IL7R, ILF2, ILF3, IMP3, IMPDH1, INPP4A, INSIG1, INTS10, INTS6, IQGAP2, IRAK3, IRF1, IRF2, IRF2BP2, IRF2BPL, IRF4, IRF7, IRF8, ISCU, ISG15, ISG20, ITCH, ITGA4, ITGAE, ITGAL, ITGAX, ITGB2, ITGB7, ITK, ITM2A, ITM2B, ITM2C, ITPR1, ITPR2, ITPRID2, IVNS1ABP, JAK1, JAML, JCHAIN, JPT1, JTB, JUN, JUNB, JUND, KCTD20, KCTD5, KDM5A, KDM6B, KIF5B, KLF10, KLF12, KLF2, KLF3, KLF4, KLF6, KLRB1, KLRD1, KLRG1, KMT2C, KMT2E, KPNA2, KRI1, KRT10, KRTCAP2, KTN1, LAGE3, LAIR1, LAMP5, LAP3, LARS1, LAT, LAT2, LBH, LCK, LCP2, LDHB, LEF1, LENG8, LEPROTL1, LFNG, LGALS1, LGALS2, LGALS3, LGALS9, LGMN, LHFPL2, LILRA1, LILRA2, LILRA4, LILRA5, LILRB1, LILRB2, LILRB3, LILRB4, LIMD2, LIME1, LIMS1, LITAF, LMAN1, LMO2, LPCAT2, LPXN, LRP1, LRRC25, LRRC26, LRRK1, LSM2, LSM5, LSM6, LST1, LTA4H, LTB, LTK, LTV1, LUC7L3, LY6E, LY86, LY9, LYAR, LYL1, LYN, LYPD2, LYST, LYZ, MAD2L2, MAFB, MAGED1, MALT1, MAN1A1, MAN1A2, MAN2B1, MANF, MAP1A, MAP2K6, MAP3K2, MAP3K7CL, MAP3K8, MAP4K1, MAP4K4, MAPKAPK2, MAPKAPK3, MAPRE2, MARCKS, MAT2A, MATK, MAX, MBNL1, MBP, MCOLN2, MDFIC, MDH1, MDM4, MDN1, MED10, MED30, MEF2C, MEF2D, MESD, METRNL, MFF, MFSD12, MGAT1, MGAT4A, MGST2, MIA3, MIB2, MICAL1, MID1IP1, MIDEAS, MIF, MIF4GD, MIIP, MILR1, MKKS, MKRN1, MLEC, MLF2, MLH3, MLLT6, MLXIP, MMD, MMP23B, MNAT1, MNDA, MOB1B, MORF4L2, MPC1, MPEG1, MPG, MPHOSPH8, MPIG6B, MPP1, MRFAP1L1, MRPL10, MRPL34, MRPL36, MRPL51, MRPS15, MRPS6, MS4A4A, MS4A6A, MS4A7, MSL2, MSN, MT-CO2, MT-ND1, MT-ND2, MT-ND3, MT-ND4, MT-ND5, MT2A, MTDH, MTFP1, MTHFS, MTPN, MTSS1, MX1, MX2, MXD1, MXD3, MYBL1, MYBL2, MYCBP, MYCL, MYD88, MYDGF, MYL12A, MYL6, MYL6B, MYL9, MYLIP, MYO1E, MYO1G, MYO9B, MZB1, MZT2A, MZT2B, N4BP2, N4BP2L1, NAA25, NAAA, NAMPT, NAP1L1, NAP1L4, NAPA, NASP, NBDY, NCF1, NCF2, NCLN, NCOA4, NDRG1, NDUFA3, NDUFAF8, NDUFB11, NDUFB4, NDUFB9, NDUFC2, NDUFV1, NDUFV2, NECAP1, NECAP2, NENF, NEURL1, NFATC2, NFATC2IP, NFE2L2, NFKB1, NFKB2, NFKBIA, NFKBID, NFKBIZ, NFX1, NGLY1, NHERF1, NHP2, NIBAN3, NIN, NINJ1, NIPA2, NKG7, NLRP3, NME2, NME4, NMI, NMT1, NOP56, NOP58, NOPCHAP1, NOSIP, NOTCH4, NPC1, NPC2, NPM1, NR3C1, NR4A1, NR4A2, NR4A3, NRDC, NREP, NRGN, NRP1, NSA2, NSMCE3, NUCB2, NUCKS1, NUCLEOLIN, NUDCD2, NUDT1, NUDT16, NUDT17, NUDT22, NUDT5, NUMA1, NUP210, NUP62, NUS1, OAS1, OAZ1, OCIAD2, ODC1, OFD1, OGA, OGT, OPN3, OPTN, OS9, OSBPL9, OST4, OSTC, OSTF1, OTUD1, OTULINL, OXSR1, P2RY14, P2RY6, P2RY8, P3H2, P4HB, PABPN1, PACSIN1, PAIP1, PAPSS1, PAPSS2, PARK7, PARP10, PARP14, PARP15, PARP8, PARVB, PAXX, PBRM1, PCBP2, PCED1B, PCGF5, PCM1, PCNX1, PCSK7, PDCD4, PDE3B, PDE4B, PDE4D, PDIA3, PDIA4, PDIA6, PDK4, PDLIM1, PDLIM2, PDLIM5, PDP1, PDS5A, PEBP1, PECAM1, PELI1, PER1, PF4, PF4V1, PFKFB2, PFKFB3, PFN1, PGAM1, PGD, PGK1, PGRMC1, PHACTR1, PHB1, PHC3, PHEX, PHF14, PHF19, PHYKPL, PI4KA, PIK3CD, PIK3IP1, PIK3R1, PIK3R5, PILRA, PIM2, PIM3, PIP5K1A, PITPNC1, PKN1, PLAAT3, PLAAT4, PLAC8, PLAUR, PLBD1, PLD4, PLEC, PLEK, PLIN2, PLP2, PLSCR1, PLXNB2, PMEPA1, PNISR, PNN, PNPLA2, PNPLA6, POGZ, POLB, POLD2, POLD4, POLR1F, POLR2A, POLR2J, POLR2J3, POLR2L, POLR3GL, POU2F2, PPBP, PPDPF, PPHLN1, PPIA, PPIB, PPIF, PPM1F, PPM1G, PPM1J, PPM1K, PPM1N, PPP1CC, PPP1R14A, PPP1R14B, PPP1R15A, PPP1R16B, PPP1R2, PPP2R5C, PPP3CC, PPP6R1, PPT1, PRAM1, PRDM1, PRDX2, PRDX6, PRELID1, PRF1, PRKAR2A, PRKAR2B, PRKCB, PRKCH, PRKRA, PRMT1, PRMT2, PRMT7, PRMT9, PROC, PRPF38B, PRR13, PRRC2B, PRRC2C, PRXL2A, PSAP, PSENEN, PSMA1, PSMB10, PSMB8, PSMB9, PSMD7, PSME2, PTBP3, PTCRA, PTGDS, PTGES3, PTGS1, PTGS2, PTMS, PTOV1, PTP4A2, PTPMT1, PTPN4, PTPN6, PTPRC, PTPRCAP, PTPRE, PTPRS, PTRHD1, PWP1, PXN, PYCARD, PYHIN1, QDPR, R3HDM1, RAB10, RAB11FIP1, RAB20, RAB24, RAB27A, RAB31, RAB32, RAB8A, RABAC1, RABGAP1L, RAC1, RACK1, RALB, RALGAPA1, RAN, RANBP1, RANBP2, RAP1B, RAP1GDS1, RAP2C, RARA, RASA2, RASA3, RASAL3, RASD1, RASGEF1B, RB1, RBBP4, RBBP6, RBIS, RBKS, RBL2, RBM25, RBM38, RBM39, RBM6, RCN2, RCSD1, REL, RELB, RELL1, REPIN1, RERE, RESF1, RGS1, RGS10, RGS18, RGS19, RGS2, RGS7, RHEX, RHOA, RHOB, RHOC, RHOG, RHOH, RILPL2, RIN3, RIPK2, RMC1, RMDN3, RNASE6, RNASEH2B, RNF11, RNF115, RNF125, RNF13, RNF138, RNF149, RNF187, RNF213, RNF5, RNH1, RNMT, RNPEP, RO60, RORA, RPA2, RPAIN, RPL10, RPL10A, RPL11, RPL13, RPL13A, RPL14, RPL15, RPL17, RPL18, RPL18A, RPL19, RPL21, RPL22, RPL22L1, RPL23, RPL23A, RPL24, RPL27, RPL27A, RPL28, RPL29, RPL3, RPL30, RPL31, RPL32, RPL34, RPL35, RPL35A, RPL36, RPL36AL, RPL37, RPL37A, RPL39, RPL4, RPL41, RPL5, RPL6, RPL7, RPL7A, RPL8, RPL9, RPLP0, RPLP1, RPLP2, RPN1, RPN2, RPS10, RPS11, RPS12, RPS13, RPS14, RPS15, RPS15A, RPS16, RPS17, RPS18, RPS19, RPS2, RPS20, RPS21, RPS23, RPS25, RPS27, RPS27A, RPS27L, RPS28, RPS29, RPS3, RPS3A, RPS4X, RPS5, RPS6, RPS6KA3, RPS6KA4, RPS7, RPS8, RPSA, RRBP1, RRP12, RRP1B, RSRP1, RUBCN, RUBCNL, RUNX2, RUNX3, RXRA, RYBP, S100A10, S100A11, S100A4, S100A6, S100A8, S100A9, S100Z, S1PR1, S1PR4, S1PR5, SAMD3, SAMHD1, SAMSN1, SAP30BP, SARAF, SAT1, SAT2, SBDS, SCAF11, SCAMP2, SCAMP4, SCAMP5, SCARB1, SCARB2, SCIMP, SCML4, SCN9A, SCO2, SCT, SDCBP, SDHAF3, SDR39U1, SEC11A, SEC11C, SEC13, SEC14L1, SEC31A, SEC61A1, SEC61B, SEC61G, SEC62, SEC63, SECISBP2, SECTM1, SEL1L3, SELENOH, SELENOS, SELL, SELPLG, SEMA4A, SEMA4D, SEMA7A, SENP6, SERBP1, SERF2, SERINC3, SERPINA1, SERPINB1, SERPINB9, SERPINF1, SERPINF2, SERPING1, SERTAD1, SERTAD2, SET, SETD5, SF1, SF3A2, SF3B5, SFPQ, SFT2D1, SFT2D2, SGK1, SGSM3, SH2B3, SH2D1B, SH2D2A, SH3BGRL, SH3BGRL3, SH3BP1, SH3BP2, SH3BP5, SHD, SHISA5, SHKBP1, SHTN1, SIDT1, SIGIRR, SIGLEC10, SINHCAF, SIT1, SIVA1, SKAP1, SKIC3, SLA2, SLAMF7, SLC11A1, SLC15A3, SLC15A4, SLC1A5, SLC20A1, SLC24A4, SLC25A6, SLC2A1, SLC2A3, SLC2A6, SLC30A5, SLC31A2, SLC35E2B, SLC35F3, SLC35H1, SLC38A1, SLC38A2, SLC39A6, SLC3A2, SLC43A2, SLC66A3, SLC71A2, SLC7A5, SLC7A6, SLC7A7, SLC8A1, SLC9A7, SLMAP, SLX9, SMAP2, SMARCB1, SMARCE1, SMC6, SMCHD1, SMIM10L1, SMIM14, SMIM19, SMIM3, SMIM5, SMPD3, SMPDL3A, SNAP23, SNAPC3, SNCA, SND1, SNRK, SNRNP200, SNRNP25, SNRNP27, SNRNP70, SNRPA, SNRPD2, SNRPF, SNRPN, SNX10, SNX18, SNX2, SNX29, SNX3, SNX9, SOCS1, SOCS3, SOD1, SOD2, SON, SORL1, SOX4, SPARC, SPATA13, SPCS1, SPCS2, SPCS3, SPI1, SPIB, SPINT2, SPN, SPNS3, SPOCK2, SPON2, SPSB3, SPTAN1, SQSTM1, SRA1, SREK1, SREK1IP1, SRGN, SRP14, SRP72, SRPRA, SRSF1, SRSF10, SRSF11, SRSF2, SRSF3, SRSF6, SRSF7, SRSF8, SSH2, SSR1, SSR3, SSR4, ST14, ST3GAL1, ST3GAL2, ST3GAL4, ST6GALNAC4, STARD7, STAT4, STING1, STK17A, STK17B, STK4, STMN1, STOML2, STRAP, STRBP, STT3A, STT3B, STX10, STX11, STX7, STXBP2, SUB1, SULF2, SULT1A1, SUMO3, SUN2, SUPT5H, SURF1, SUSD1, SVIP, SWAP70, SYK, SYNE1, SYNE2, SYNGR2, SYTL1, SYTL3, TACC1, TADA3, TAF7, TAGAP, TAGLN2, TAMALIN, TAP1, TAPBP, TASP1, TAX1BP3, TBC1D10C, TBC1D14, TBC1D4, TBC1D9B, TBCC, TBL1XR1, TBX21, TBXAS1, TC2N, TCEA1, TCF4, TCF7, TCF7L2, TCIRG1, TCL1A, TDG, TECR, TENT5A, TES, TESC, TEX2, TFPT, TGFBI, TGFBR2, TGIF1, THUMPD2, TIA1, TIMM13, TIMP1, TKT, TLE5, TLK1, TLN1, TLR2, TLR7, TM9SF2, TM9SF3, TMA7, TMBIM4, TMCO1, TMED10, TMED2, TMED3, TMED4, TMED9, TMEM109, TMEM141, TMEM14B, TMEM14C, TMEM170A, TMEM176A, TMEM176B, TMEM208, TMEM242, TMEM243, TMEM248, TMEM258, TMEM38B, TMEM59, TMEM63A, TMEM8B, TMIGD2, TMOD3, TMSB10, TMSB4X, TMT1A, TMX1, TMX3, TNF, TNFAIP2, TNFAIP3, TNFAIP8, TNFRSF1B, TNFRSF21, TNFSF10, TNFSF13B, TNPO1, TNRC6B, TOMM20, TOMM5, TOMM7, TOX2, TP53I13, TPI1, TPM2, TPM3, TPM4, TPT1, TRA2A, TRA2B, TRABD, TRAF3IP3, TRAF4, TRAM1, TRAPPC5, TREML1, TRIM22, TRIM44, TRMT112, TSC22D1, TSC22D3, TSEN54, TSPAN13, TSPAN14, TSPAN3, TSPAN32, TSPO, TSPYL2, TSTD1, TTC17, TTC24, TTC3, TTC39C, TTC7A, TTYH3, TUBA1A, TUBA4A, TUBB, TUBB1, TUBB6, TUSC2, TUT4, TXK, TXN, TXNIP, TYMP, TYROBP, TYW3, U2AF1, U2AF1L4, UBB, UBE2B, UBE2D2, UBE2E2, UBE2G2, UBE2J1, UBE2R2, UBE2S, UBE2V1, UBL5, UBL7, UBTF, UBXN1, UBXN11, UBXN4, UCK2, UCP2, UFC1, UGCG, ULK1, UNC119, UNC93B1, UPF3A, UPP1, URI1, UROD, USF2, USP11, USP22, USP24, USP36, USP48, USP7, UTRN, UVRAG, UXT, VAMP2, VAMP8, VASP, VCAN, VCL, VCP, VDAC3, VEGFB, VIPR2, VMO1, VMP1, VPS29, VPS35, VPS36, VPS37B, VPS51, VSIR, WARS1, WAS, WASF2, WASHC2C, WDFY2, WDFY4, WDR11, WDR6, WIPF1, WSB1, XBP1, XPA, YBX1, YIF1B, YLPM1, YPEL3, YPEL5, YTHDF2, YWHAG, YWHAH, YWHAQ, ZAP70, ZBTB18, ZBTB7A, ZC3H11A, ZDHHC17, ZDHHC4, ZEB2, ZFAND5, ZFAT, ZFP36, ZFP36L1, ZFP36L2, ZFYVE26, ZMYM2, ZNF207, ZNF22, ZNF267, ZNF292, ZNF326, ZNF331, ZNF385A, ZNF428, ZNF589, ZNF703, ZNF791, ZNF800, ZRANB2, ZYX
